Paper: PMC9427980
Source: Rummagene, which extracts columns of genes from supplementary tables. Genes are given as human symbols even where the study used another organism, and not in the table's order.

Column: 41598_2022_18956_MOESM1_ESM.xlsx-mir2gene-Dpwn-d_21-Target
Caption: list of potential target genes of downregulated DE-miRNA is given in Supplemental Excel File **S1**  Supplementary Information 1
Genes (1535): AAR2, AARD, ABCA6, ABCB8, ABCD4, ABCG4, ABHD12, ABR, ACAA1, ACADS, ACBD7, ACE, ACE2, ACP2, ACSS2, ACTB, ACTMAP, ACTN1, ADAMTS15, ADAMTSL2, ADCY7, ADGRB2, ADGRD1, ADI1, ADIPOQ, ADISSP, ADORA1, ADPRS, AFG1L, AFMID, AGER, AGFG2, AGGF1, AGK, AGO1, AGRN, AHCY, AHSG, AIRIM, AK2, AKAP3, AKR1A1, AKT1, AKT3, ALDH3B1, ALDH4A1, ALG12, ALKBH1, ALKBH5, ALPL, AMFR, AMIGO1, AMT, ANGEL2, ANKIB1, ANKRD13A, ANKRD35, ANKRD49, ANKRD54, ANKRD65, ANKS3, ANKZF1, ANPEP, ANXA2, AOAH, AOC3, AP1B1, AP1M2, AP1S1, APLP2, APMAP, APOBEC2, APOLD1, AQP4, AQP5, AQP8, AREL1, ARF5, ARFGAP2, ARFRP1, ARG1, ARHGAP1, ARHGAP30, ARHGAP35, ARHGAP4, ARHGDIA, ARHGDIG, ARHGEF2, ARHGEF25, ARHGEF5, ARHGEF7, ARL4D, ARL8A, ARMC7, ARPP19, ARPP21, ARRDC1, ARRDC2, ARRDC4, ARSA, ARSB, ARVCF, ASAP1, ASB3, ASCC1, ASCC2, ASH1L, ASIC1, ASNS, ASPHD1, ATF6B, ATG13, ATG4B, ATG4D, ATG9A, ATP13A1, ATP1A2, ATP2A2, ATP2A3, ATP6AP1, ATP6V0E2, ATP6V1D, ATP7B, ATXN2L, ATXN7L3, ATXN7L3B, AURKA, AVPI1, AXIN1, AXIN2, AZGP1, B3GALT4, B4GALT1, B4GALT2, B9D1, BAALC, BAHD1, BANK1, BARD1, BARX2, BATF, BATF3, BAZ1B, BAZ2A, BCAP31, BCAS4, BCL2L13, BCL2L2, BCL2L2-PABPN1, BCO1, BFAR, BFSP2, BLCAP, BLTP2, BLVRA, BMERB1, BMP7, BNIP1, BOK, BORCS8, BPIFC, BRPF1, BRPF3, BYSL, C12orf75, C14orf180, C16orf90, C1QTNF1, C1QTNF3, C1orf159, C2, C20orf96, C2CD2, C2orf68, C4A, C5AR1, C5orf24, C5orf63, C6, C6orf47, C8G, CA7, CABP2, CACNA1D, CACNB3, CACNG1, CACNG4, CACNG6, CAD, CADM3, CALCOCO1, CALHM2, CALM1, CALR, CALY, CAMK1G, CAMK2A, CAMSAP2, CAPN11, CAPN5, CAPN6, CAPNS1, CARD11, CARTPT, CASC3, CASP9, CASR, CAVIN1, CBR4, CCDC116, CCDC120, CCDC137, CCDC69, CCDC71, CCDC77, CCDC85C, CCDC86, CCDC97, CCL14, CCL21, CCL22, CCNI2, CCT3, CD14, CD46, CD5, CD86, CDC25A, CDC27, CDC42BPG, CDC42EP4, CDCA7L, CDH20, CDIP1, CDIPT, CDK16, CDK2, CDK20, CDK3, CDK5RAP3, CDSN, CDX1, CEACAM1, CELF3, CENPI, CEP170, CEP20, CEP85, CERS2, CFAP100, CFAP141, CFAP45, CFAP97, CHAC1, CHD2, CHD3, CHD5, CHI3L1, CHID1, CHLSN, CHMP4B, CHMP4C, CHMP6, CHMP7, CHN2, CHP1, CHRM4, CIAO1, CIAPIN1, CILK1, CIMAP1C, CISH, CLBA1, CLCN6, CLDN19, CLDN2, CLIC1, CLIC3, CLN3, CLSTN3, CMC1, CMC2, CMTM4, CMTM7, CMTR1, CNDP1, CNDP2, CNGA3, CNPPD1, CNPY4, COL23A1, COL27A1, COL4A1, COL6A2, COLGALT1, COLQ, COPS8, COQ8A, CORO6, CORO7, COX19, COX8A, CPED1, CPLX2, CPQ, CPSF4, CRABP1, CRCT1, CREB3, CREB3L2, CREG1, CRELD1, CRHR2, CRISPLD2, CRMP1, CRY2, CRYZ, CSDC2, CSF1R, CSF2, CSF3, CSNK1D, CSRP1, CTDNEP1, CTDSP1, CTDSP2, CTNND2, CTNS, CTSD, CUL1, CUX2, CXCR3, CYB561, CYB561D2, CYB5R3, CYBC1, CYC1, CYP19A1, CYP2E1, CYP39A1, CYTH4, DAGLB, DAP, DAPK3, DCAF11, DCAF12, DCAF7, DCLK1, DCLK3, DCPS, DDB1, DDB2, DDHD2, DDIT4, DDN, DDR1, DDX11, DDX19A, DDX23, DDX56, DDX6, DELE1, DENND11, DES, DFFB, DGAT2, DGKD, DHCR7, DHX35, DIPK1A, DIPK1C, DIPK2B, DIRAS2, DLGAP5, DLK2, DLL4, DLX1, DLX3, DNAAF10, DNAJB6, DNAJC11, DNAJC16, DNAJC5, DNASE1L2, DNM2, DOCK5, DOCK8, DOK1, DOK4, DOLPP1, DPCD, DPH2, DPP3, DPP9, DPT, DPYSL4, DPYSL5, DRAM1, DRC1, DRD2, DSG1, DTNA, DTX1, DUS1L, DUSP3, DUSP9, DYNLL2, DYNLT3, ECE2, EDC3, EDEM1, EEIG1, EFEMP2, EFHD2, EFNA3, EFS, EFTUD2, EGR4, EHD3, EIF2B2, EIF4E2, EIF4EBP1, EIF5, ELAC2, ELMO1, ELMO2, ELOVL1, ELP2, EMG1, EMID1, EML2, ENHO, ENO1, ENO3, ENSA, ENTPD8, EPS15L1, ERAL1, ERCC2, ERGIC3, ERI3, ERO1B, ESRRA, ESS2, ESYT1, ETV5, EVA1B, EVI5L, EXT2, EXTL1, EZH1, F11R, FAAP20, FADS2, FAM161A, FAM167A, FAM185A, FAM193B, FAM234A, FAM241B, FAM53C, FAM89A, FAM89B, FARP1, FASLG, FASN, FBF1, FBH1, FBLIM1, FBXL16, FBXW9, FCER1G, FCSK, FDXR, FEM1A, FES, FGD5, FGF11, FGFR1, FGFR2, FHOD1, FITM2, FKBP4, FKBP6, FLNA, FMNL1, FMOD, FNBP1, FNDC4, FNDC5, FNDC8, FOSB, FOSL2, FOXA3, FOXC2, FOXN3, FOXRED1, FRMD6, FRZB, FSCN1, FUZ, FXYD6, FXYD7, G3BP2, G6PC1, GABARAPL1, GABBR1, GADD45G, GALNT14, GALNT16, GALNT18, GALNT3, GANAB, GARIN4, GATA2, GATB, GCHFR, GDI1, GDPD5, GFER, GGA1, GGH, GGT6, GHDC, GHITM, GINS3, GIPC1, GJA5, GLUL, GMDS, GMFB, GMIP, GMPPA, GNA15, GNG7, GNPTG, GOLGA7B, GORASP2, GOSR2, GPAM, GPAT4, GPATCH2L, GPATCH4, GPC1, GPM6B, GPNMB, GPR162, GPR17, GPR183, GPR37L1, GPR52, GPR6, GPR68, GPT2, GRAMD1B, GRAMD2B, GRB10, GRK1, GSG1L, GSTM1, GTF2E1, GTF3C1, GTPBP1, GUCA1A, GUCA1B, GUCD1, GUCY2F, GYPC, GYS1, H1-0, H2AJ, H2AX, H2BC21, HAND1, HAND2, HAUS5, HAUS7, HDAC10, HDDC3, HDHD3, HDHD5, HEPACAM, HES5, HEYL, HHIP, HIRA, HK1, HMCES, HMGA1, HMGXB3, HMOX1, HNRNPUL1, HOGA1, HOXA3, HOXA9, HOXB3, HP1BP3, HPCA, HSD17B12, HSD17B8, HSF1, HSF2BP, HTR4, HUS1, IARS1, ICE1, IDH2, IFFO1, IFNAR2, IFT46, IGF2, IGF2BP3, IGFBP2, IGFBP4, IGFBP6, IKBKB, IL10RB, IL12RB1, IL27RA, ILF3, IMP4, IMPA1, INPP5K, INTS15, INTS7, INTS9, IP6K3, IPO11, IPO9, IQGAP1, ISLR, ISY1, ITCH, ITFG2, ITGA11, ITGA3, ITGA5, ITGAL, ITGB7, ITM2C, ITPRID2, JAM3, JCAD, JMJD7, JPT1, JUP, KCNAB3, KCNC1, KCNC4, KCNH3, KCNH6, KCNJ10, KCNMB1, KCTD15, KCTD17, KCTD5, KCTD7, KDM2A, KDM4B, KEAP1, KHNYN, KIAA1191, KIF3B, KIFC1, KIT, KLF1, KLF15, KLHDC3, KLHDC8B, KLHL18, KLHL33, KNG1, KRT15, KRT31, KRT73, KRT74, KRT78, KRT80, KRT82, KRTAP10-8, KXD1, KYAT1, L1CAM, LAD1, LAMP5, LARP1, LAS1L, LATS2, LBH, LDHD, LELP1, LEMD2, LENG8, LETMD1, LFNG, LGI4, LHFPL4, LHPP, LHX3, LIMK2, LIMS2, LLGL2, LMAN2, LMOD1, LOXL4, LPIN3, LPL, LRBA, LRCH4, LRRC10B, LRRC20, LRRC23, LRRC3, LRRC45, LRRC71, LRRFIP1, LRSAM1, LSMEM1, LSS, LTBP2, LTBR, LY6G6C, LYG2, LYPD1, LYPD3, LYPD8, LYRM9, LZTS3, MAB21L4, MACROH2A2, MAFF, MAN1B1, MAN2A2, MAOA, MAP1LC3A, MAP3K11, MAP7D1, MAPK12, MAPK3, MAPK8, MAPK8IP2, MAPK8IP3, MAPKAP1, MAPKAPK3, MARVELD1, MASP1, MAT1A, MAVS, MBOAT7, MCAM, MCAT, MCRIP1, MCRS1, MDGA1, MEAK7, MED22, MED9, MEDAG, MEF2D, MEN1, MEOX1, MEPCE, METAP1, MFAP1, MFGE8, MFNG, MFSD6, MGAT4B, MGAT5B, MGRN1, MGST2, MICALL1, MID1IP1, MIEF1, MIER2, MIGA2, MINDY3, MIX23, MKS1, MLF2, MMP11, MMP17, MMP9, MOB2, MOB3B, MOK, MON1B, MORC2, MPP2, MRAS, MRC2, MRFAP1, MRO, MRPL28, MRPL40, MRPL49, MRPL54, MRPL55, MRPS18A, MRPS2, MRTO4, MST1R, MSX2, MTA1, MTA2, MTF1, MTG2, MTMR3, MTMR9, MTPN, MTURN, MTUS1, MUL1, MUSK, MVK, MXRA8, MYADML2, MYBL2, MYO18A, MYO19, MYO1C, MYO1F, MYO9B, MYPN, NAA60, NACC1, NAGA, NAIF1, NAT9, NCDN, NCF2, NCKIPSD, NDE1, NDEL1, NDN, NDRG1, NDRG3, NDUFAF3, NDUFS6, NDUFV3, NECAB2, NECAP2, NECTIN4, NFATC1, NFE2L1, NGFR, NHERF2, NISCH, NKPD1, NKX2-5, NLGN2, NLGN3, NLRC3, NME3, NOL12, NOP10, NOXA1, NPTX1, NR1H4, NR4A3, NR5A1, NRAS, NRSN2, NSG2, NSUN4, NTN5, NUBP2, NUCB1, NUDC, NUDCD3, NUDT16L1, NUDT7, NUDT8, NUMBL, NUP210, NUP43, NXF1, NXN, OCEL1, OGA, OGDH, OPA3, ORAI3, ORMDL3, OSBP, OTULIN, OVOL1, P2RX1, P2RX3, P2RX4, P2RY13, P4HA2, P4HA3, P4HB, PACSIN1, PAK1, PAK6, PALM2AKAP2, PAQR3, PAQR4, PAQR6, PARD6G, PARP16, PATL1, PAXX, PCBP4, PCDH12, PCGF2, PCIF1, PCMTD1, PCMTD2, PCSK7, PCYT2, PDE2A, PDE4B, PDE4C, PDE4DIP, PDGFB, PDGFRA, PDGFRB, PDPN, PDYN, PDZD11, PEA15, PEPD, PERM1, PEX14, PEX5, PEX6, PFKFB3, PGAP2, PGAP3, PGBD5, PGF, PGPEP1, PGRMC2, PGS1, PHACTR1, PHETA2, PHF12, PHF13, PHF19, PHF2, PHF8, PHOSPHO1, PHYHIP, PI16, PIANP, PICK1, PIGU, PISD, PITX3, PKIG, PKNOX1, PKP3, PLA2G15, PLA2G2F, PLCG2, PLD3, PLD6, PLEK, PLEKHM1, PLEKHO2, PLIN5, PLOD3, PLPP7, PLPPR2, PMF1, PMP22, PNKD, PNMA8A, PNOC, PNPLA1, PNPLA2, POFUT3, POGZ, POLE4, POLG, POLL, POLR2H, POLR3A, POLR3GL, POLR3H, POM121L2, POMT1, POMT2, POR, PPIE, PPIP5K2, PPP1CA, PPP1R12C, PPP1R16B, PPP2R3B, PPP2R5C, PPP2R5D, PPP4C, PPT2, PREB, PRELID1, PRELP, PRKAB1, PRKAR1B, PRKCB, PRKCG, PRM2, PRMT2IP, PROCR, PRPF19, PRR15L, PRRG2, PRRX2, PRSS23, PSAPL1, PSMC3IP, PSMD11, PTAFR, PTBP1, PTDSS1, PTH1R, PTP4A3, PTPA, PTPN1, PTPN3, PTPRCAP, PTTG1IP, PUDP, PUF60, PUS1, PYCR1, PYGB, PYY, QKI, QRICH1, QSOX1, R3HDM4, RAB11B, RAB11FIP3, RAB15, RAB18, RAB30, RAB33B, RAB35, RAB37, RAB3B, RAB3GAP2, RAB6B, RAB7B, RABAC1, RABGEF1, RABGGTA, RAD9A, RAI1, RALB, RANBP17, RANBP3, RAPGEFL1, RARA, RARG, RASA3, RASA4B, RASD2, RASSF5, RB1, RBM14, RBP4, RBX1, RCCD1, RCE1, RCN3, RCSD1, RDH13, RDH8, RDX, RECQL4, REEP2, REEP6, RELL2, RELT, RER1, RESF1, RFX2, RFX7, RGP1, RGS14, RGS16, RGS20, RHBDD1, RHBDF2, RHBDL1, RHOBTB2, RHOC, RHOG, RHOU, RICTOR, RIIAD1, RIN3, RIPK3, RIPK4, RITA1, RNASET2, RNF144B, RNF183, RNF185, RNF20, RNF220, ROBO4, ROR2, RPE65, RPH3A, RPP25L, RPP40, RPRD1A, RPS6KA1, RPS6KB2, RRN3, RRP12, RSPO1, RTCB, RUNDC3A, RXRB, S100A16, S100A5, S100B, S1PR1, SAMD10, SARM1, SART3, SBNO2, SCAMP2, SCAMP4, SCAMP5, SCARB1, SCN4B, SCN5A, SCRN1, SCTR, SDC1, SDR9C7, SEC24C, SECTM1, SELENON, SEMA4D, SEMA4F, SEMA7A, SERINC2, SERPINA11, SERPINA6, SERPINB9, SERPING1, SERTAD3, SESTD1, SEZ6, SFRP1, SFRP2, SFTA2, SFTPA1, SFTPC, SFXN3, SGCA, SGO1, SGSH, SGTA, SH3GL1, SH3GL2, SH3RF3, SH3TC1, SHARPIN, SHC1, SHC2, SHC3, SHISA5, SHMT1, SIDT2, SIGLEC5, SIL1, SIRAL2, SIRPA, SIRT7, SKOR2, SLA2, SLAMF9, SLC12A4, SLC12A5, SLC13A2, SLC13A4, SLC15A1, SLC16A3, SLC17A7, SLC1A4, SLC1A5, SLC22A17, SLC22A7, SLC25A11, SLC25A15, SLC25A20, SLC25A22, SLC25A25, SLC25A26, SLC25A29, SLC25A39, SLC27A4, SLC2A1, SLC2A4RG, SLC30A2, SLC31A1, SLC35A4, SLC35A5, SLC35B2, SLC35F6, SLC35H1, SLC37A1, SLC38A10, SLC38A12, SLC38A3, SLC38A7, SLC39A1, SLC39A11, SLC39A14, SLC39A3, SLC39A5, SLC39A9, SLC43A2, SLC48A1, SLC49A3, SLC4A1, SLC52A1, SLC52A3, SLC5A11, SLC61A1, SLC6A12, SLC6A13, SLC6A20, SLC6A9, SLC7A6, SLC7A8, SLC8B1, SMARCA4, SMARCA5, SMG5, SMG6, SMG7, SMG9, SMIM1, SMIM3, SMIM5, SMO, SMYD1, SNX11, SNX18, SNX9, SOAT2, SOHLH1, SORBS2, SOX10, SOX13, SP7, SPACA9, SPATA13, SPATC1L, SPEN, SPG7, SPN, SPNS3, SPOCK2, SPRY2, SPSB1, SPSB3, SPSB4, SPTLC1, SRD5A1, SRM, SRP68, SRSF1, SS18L1, SSBP2, SSBP3, ST3GAL3, ST3GAL4, STAC3, STARD3, STAT2, STAT3, STIM1, STIMATE, STK11, STK38L, STK4, STMN3, STOML2, STRA6, STX1A, STX6, STXBP1, STXBP5, SULT4A1, SUPT4H1, SUPT6H, SUPV3L1, SUSD2, SUSD4, SUV39H1, SVOP, SWAP70, SYMPK, SYNDIG1, SYP, SYT13, SYT3, SYT7, SYTL3, TACR2, TAFA5, TAL1, TAMALIN, TAPBPL, TASP1, TAT, TBC1D14, TBC1D22A, TBC1D4, TBL2, TBX19, TCF15, TCF21, TCF23, TCL1B, TCN2, TCTA, TDRD10, TEAD3, TENT4A, TEX261, TEX264, TEX38, TFAP2A, TFCP2L1, TFEB, TGDS, TGFB1I1, TGFB3, TGFBR2, TGFBRAP1, TGM2, THAP10, THAP3, THBS3, THEM4, THEM6, THG1L, THOC3, THSD4, TIE1, TIMM21, TIMM22, TIPE1, TLCD1, TLCD5, TM6SF2, TMBIM6, TMCC3, TMED1, TMED3, TMED4, TMEM101, TMEM106A, TMEM109, TMEM119, TMEM120B, TMEM125, TMEM130, TMEM143, TMEM167B, TMEM169, TMEM176A, TMEM177, TMEM181, TMEM183A, TMEM184B, TMEM185B, TMEM198, TMEM214, TMEM215, TMEM220, TMEM25, TMEM253, TMEM266, TMEM51, TMEM52, TMEM52B, TMEM59L, TMEM8B, TMEM9, TMPRSS2, TMPRSS4, TMPRSS6, TMUB1, TNF, TNFRSF25, TNK2, TNNC1, TNS1, TOB2, TOLLIP, TOM1, TOM1L2, TPD52L2, TPM4, TPRG1L, TPST1, TRABD, TRAF1, TRAF5, TRAFD1, TRAPPC12, TRAPPC6A, TRAPPC9, TRARG1, TREM2, TRIM2, TRIM31, TRIM46, TRIM63, TRMT61A, TRPM2, TRPV4, TRUB2, TSC22D1, TSC22D4, TSEN2, TSFM, TSPAN11, TSPAN14, TSPAN15, TSPAN33, TSPEAR, TSSC4, TSSK1B, TTC1, TTC17, TTC19, TTC9, TTL, TTLL12, TTLL4, TTYH1, TWSG1, TXN2, TYK2, TYRO3, UBAC1, UBAC2, UBE2A, UBE2J2, UBE2O, UBE2V2, UBE4B, UBL4B, UBOX5, UBR7, UBTD1, UGT3A1, UNC45A, UNC5B, UNK, UPK3B, URB1, URGCP, UROS, USB1, USP10, USP11, USP22, USP30, USP4, USP46, USP47, UTP15, VAMP1, VAMP3, VAPB, VASN, VCL, VCP, VEGFA, VMA21, VPS11, VPS26B, VPS26C, VPS36, VSTM2L, WASF2, WDR45, WDR48, WDR75, WDR77, WFIKKN2, WHR1, WIPF3, WIPI2, WNT2, WSB2, XPNPEP3, YIPF2, YOD1, YPEL1, ZACN, ZAP70, ZBTB7B, ZBTB9, ZC3H10, ZC3H12A, ZC3H18, ZDHHC20, ZDHHC3, ZFAND3, ZFYVE1, ZFYVE27, ZGPAT, ZMYND19, ZNF180, ZNF205, ZNF23, ZNF335, ZNF341, ZNF362, ZNF384, ZNF423, ZNF541, ZNF579, ZNF592, ZNF655, ZNF710, ZNRF1, ZPR1, ZSCAN2
